Gene lists read by software from the paper's tables and supplementary files (Rummagene). Names were converted to human gene symbols, whatever the organism studied; row order is not kept.

Genes (5): F3, F2, F7, F5, ATP5PF
Column: v1.xml-Table_1-Family; v1.xml-Table_2-Family

Paper: PMC13761853
